Gene lists read by software from the paper's tables and supplementary files (Rummagene). Names were converted to human gene symbols, whatever the organism studied; row order is not kept.

Genes (31): ATAD2, BLM, CASP8AP2, CCNE2, CDC45, CDC6, CDCA7, CLSPN, DSCC1, DTL, EXO1, GINS2, GMNN, MCM2, MCM4, MCM5, MSH2, NASP, PCNA, POLD3, RAD51, RAD51AP1, RFC2, RRM2, SLBP, TIPIN, TYMS, UBR7, UHRF1, USP1, WDR76
Column: 12915_2024_1952_MOESM1_ESM.pdf-6-Human_Symbol

Genes (28): ANP32E, BIRC5, BRIP1, CCNB2, CDC20, CDC25C, CDCA3, CDK1, CENPF, CHAF1B, CKAP2L, CKS2, E2F8, HMGB2, KIF11, KIF20B, KIF2C, NDC80, NUF2, NUSAP1, POLA1, SMC4, TACC3, TMPO, TOP2A, TPX2, TTK, TUBB4B
Column: 12915_2024_1952_MOESM1_ESM.pdf-7-CLSPN

Genes (15): ANLN, AURKA, CBX5, CDCA8, CENPA, CKAP5, CTCF, DLGAP5, ECT2, G2E3, HMMR, KIF23, LBR, NEK2, RANGAP1
Column: 12915_2024_1952_MOESM1_ESM.pdf-8-KIF2C

Genes (26): ATAD2, CCNE2, CDCA7, CENPU, DTL, FEN1, GINS2, GMNN, HELLS, MCM2, MCM4, MCM5, MCM6, MSH2, NASP, PCNA, POLD3, PRIM1, RAD51AP1, RFC2, RRM1, SLBP, UBR7, UHRF1, UNG, WDR76
Column: 12915_2024_1952_MOESM1_ESM.pdf-9-Human_Symbol

Genes (27): BIRC5, BLM, BRIP1, CASP8AP2, CDC45, CDC6, CDK1, CHAF1B, CKS1B, CKS2, CLSPN, DSCC1, E2F8, EXO1, HMGB2, MKI67, NDC80, NUF2, NUSAP1, POLA1, RAD51, RRM2, TMPO, TOP2A, TPX2, UBE2C, USP1
Column: 12915_2024_1952_MOESM1_ESM.pdf-10-ATAD2

Genes (28): ANLN, ANP32E, AURKA, AURKB, BUB1, CCNB2, CDC20, CDC25C, CDCA2, CDCA3, CDCA8, CENPF, CKAP2L, DLGAP5, ECT2, GTSE1, HMMR, KIF11, KIF20B, KIF23, KIF2C, LBR, NCAPD2, RANGAP1, SMC4, TACC3, TMPO, TTK
Column: 12915_2024_1952_MOESM1_ESM.pdf-11-TMPO

Genes (6): CBX5, CKAP5, CTCF, G2E3, GAS2L3, NEK2
Column: 12915_2024_1952_MOESM1_ESM.pdf-12-LBR

Paper: PMC11287951
